Gene lists read by software from the paper's tables and supplementary files (Rummagene). Names were converted to human gene symbols, whatever the organism studied; row order is not kept.

Genes (1887): AAGAB AAMP AAR2 AASDH ABCA2 ABCB7 ABCC1 ABCC11 ABCC2 ABCE1 ABCG8 ABHD10 ABHD15 ABITRAM ABRAXAS2 ABT1 ACAA2 ACAD10 ACAD8 ACAD9 ACAT1 ACBD6 ACD ACER1 ACOT9 ACOXL ACTR6 ACY3 ADAD1 ADAM17 ADARB1 ADAT1 ADAT2 ADD1 ADGRG7 ADH6 ADIPOR1 ADISSP ADM ADM5 ADPRH ADPRM ADRM1 ADSS2 AFDN AFF1 AFG1L AFG3L2 AGBL2 AGFG1 AHCY AHCYL1 AIDA AKAP11 AKAP17A AKIRIN1 AKR1C3 AKTIP ALAS1 ALDH3A2 ALDH6A1 ALDH9A1 ALDOC ALG11 ALG3 ALKBH1 ALKBH4 ALS2 AMBRA1 AMIGO2 ANAPC10 ANGPT1 ANGPTL4 ANK3 ANKRD17 ANKRD24 ANKRD27 ANKRD37 ANKRD6 ANKS3 ANP32B ANTXR2 AP3S1 AP5B1 APBA3 APEH APH1A APLP2 APOBEC2 APOBEC3D APOL1 APOL6 AQP11 AQR ARAP1 AREL1 ARF3 ARF4 ARFGEF1 ARFRP1 ARHGAP44 ARHGEF19 ARHGEF2 ARID5A ARK2N ARL13B ARL3 ARMC2 ARMC7 ARMCX1 ARMCX3 ARNT ARRDC4 ARSA ARSG ARSK ASAH1 ASAP1 ASB1 ASB3 ASCC1 ASL ASMTL ASPH ASPSCR1 ASXL1 ASXL2 ATAD1 ATAD2 ATAD2B ATG2B ATG4C ATG4D ATN1 ATP13A3 ATP1A2 ATP2A2 ATP5PB ATP6AP1 ATP6V0B ATP6V0E2 ATP6V1E1 ATP6V1H ATPAF2 ATR ATXN3 AUH AVIL AXIN1 B3GNT7 B4GALT3 B4GALT5 BABAM1 BACC1 BAD BAG3 BAHD1 BAMBI BAP1 BARD1 BAZ2A BBIP1 BBLN BBS4 BCL10 BCL2L12 BCL7B BCL9 BEGAIN BET1L BEX2 BEX4 BHLHE41 BLTP1 BLTP3B BMP8A BNIP2 BNIP3 BRAF BRMS1 BSDC1 BTBD8 BTBD9 BUB1 BUD23 BZW2 C10orf88 C11orf24 C12orf57 C12orf76 C15orf40 C18orf21 C19orf12 C19orf18 C1GALT1 C1QA C1orf162 C1orf52 C22orf15 C2orf92 C3 C3orf38 C3orf49 C3orf62 C5orf15 C5orf24 C5orf58 C9orf85 CA13 CACUL1 CAD CALCOCO1 CALHM2 CALM3 CALU CAMKK2 CAPN3 CAPN8 CAPNS1 CAPRIN2 CAPS CAPZA1 CAPZA2 CARD19 CARHSP1 CARNMT1 CARS1 CASK CASP7 CAT CAV1 CBFA2T2 CBFB CBL CCDC112 CCDC124 CCDC127 CCDC14 CCDC22 CCDC24 CCDC28B CCDC47 CCDC69 CCDC85B CCDC86 CCDC91 CCDC97 CCL20 CCNC CCNT1 CCR5 CCS CCSAP CCT5 CCT6B CCZ1B CD180 CD200R1 CD300A CD4 CD5 CD59 CD8A CD8B CD8B2 CD9 CDC23 CDC37L1 CDC40 CDC42EP3 CDIN1 CDK19 CDK5R1 CDK7 CDKAL1 CDKL5 CDNF CDS1 CDS2 CEACAM19 CEBPD CENPE CENPF CENPK CENPV CEP120 CEP126 CEP152 CEP192 CEP290 CEP57L1 CEP68 CEP78 CEP85 CEP89 CERS4 CES4A CETN3 CFAP20 CFAP36 CFAP53 CFAP57 CGAS CHCHD1 CHCHD3 CHCHD5 CHD6 CHI3L1 CHIC1 CHIC2 CHLSN CHMP4B CHUK CIC CITED2 CLCN2 CLCN7 CLIC5 CLK3 CLMP CLOCK CLTC CNEP1R1 CNOT1 CNOT4 CNPY4 CNTF COA3 COA8 COG2 COG7 COL5A1 COPB2 COPG1 COPS7B COQ5 COQ6 COQ9 CORO1C COX11 COX7A2L COXFA4L3 CPED1 CPLANE1 CPNE5 CPPED1 CPSF2 CPSF6 CRAT CRIM1 CRTAM CRTC2 CRTC3 CRYGN CRYL1 CSF1 CSGALNACT1 CSGALNACT2 CSKMT CSNK1A1 CSNK2A1 CSNK2A3 CSPP1 CSRNP1 CSTF1 CSTF2 CTC1 CTLA4 CTPS1 CTSA CTSB CTSD CUL2 CUL3 CUL4B CUL5 CUTC CXXC1 CXorf38 CXorf58 CYB561D1 CYB561D2 CYB5A CYB5B CYB5R1 CYP2E1 CYREN CYTH2 DAP3 DAPP1 DBNDD2 DCAF1 DCAF10 DCAF12 DCAF16 DCAF4 DCAF7 DCAKD DCBLD1 DCLRE1C DCTN4 DCUN1D1 DCUN1D4 DCUN1D5 DDB1 DDX10 DDX20 DDX28 DDX52 DDX56 DDX59 DEDD2 DEF6 DEF8 DEGS1 DENND2C DENND6A DGKE DGKQ DHCR7 DHFR DHPS DHRS12 DHRSX DHX30 DIAPH1 DICER1 DIDO1 DIPK1A DMAC1 DMAC2 DMAC2L DMXL1 DNAAF2 DNAH6 DNAI2 DNAJB11 DNAJB2 DNAJC13 DNAJC16 DNAJC21 DNAJC27 DNAJC4 DNASE2 DNM1L DNTTIP1 DOC2A DOCK9 DPH2 DPH3 DPH5 DPH7 DPP4 DPP9 DR1 DSC2 DTD1 DTHD1 DTWD1 DTX3L DUS3L DUSP7 DVL3 DYRK2 DZIP1 E2F6 EBLN2 ECI2 ECSIT EDC3 EDEM3 EEIG1 EEIG2 EFCAB13 EFL1 EFTUD2 EHBP1 EHD3 EHD4 EIF1AY EIF2B1 EIF2B4 EIF2S1 EIF3L EIF4EBP1 EIF4H EIF5B EIF6 ELF4 ELK3 ELMOD3 ELOA ELOVL6 EMC1 EMC7 EML3 EMSY ENKUR ENO3 ENOSF1 ENTPD6 ENTR1 EP400 EPB41L5 EPC2 EPHX1 EPRS1 EPS15L1 ERC1 ERCC3 ERGIC3 ERI3 ERMP1 ESYT2 ETAA1 ETFBKMT ETFDH EVI2B EXD2 EXO5 EXOC2 EXOC3 EXOC4 EXTL2 F2RL1 FABP1 FAF1 FAM114A2 FAM120C FAM131A FAM151B FAM168B FAM177B FAM184A FAM20A FAM221A FAM222B FAM228B FAM241B FAM24B FAM78A FANCM FARS2 FARSA FAS FASTK FASTKD4 FBXO11 FBXO28 FBXO3 FBXO31 FBXO34 FBXO42 FBXO45 FBXO6 FCER1G FCGR1A FCHSD1 FDX1 FDX2 FEN1 FER FGD2 FICD FIP1L1 FIZ1 FKBP1A FKRP FKTN FLG FLI1 FLT1 FLVCR1 FLYWCH1 FMR1 FNDC11 FNDC3B FOCAD FOSL1 FOSL2 FOXJ2 FOXK2 FOXN3 FRMD8 FRRS1 FUNDC1 FUNDC2 FUOM FXN G0S2 G3BP1 G6PD GABPB2 GAK GALNT2 GALNT6 GALNT7 GANC GAR1 GAS2 GATA3 GATAD2A GATC GATD1 GCC1 GCFC2 GCNA GCNT1 GDAP2 GDPD5 GEMIN5 GEMIN8 GFI1 GFM1 GGCX GIMAP1 GIMAP2 GIMAP5 GIMAP6 GIN1 GINM1 GK5 GLS2 GMEB1 GMIP GML GNB1 GNG7 GNL3 GNPDA2 GNS GOLGA3 GOLGA5 GOLGA7 GOLGB1 GOLM2 GOLPH3L GOLT1B GOPC GORASP2 GPALPP1 GPAM GPAT3 GPATCH1 GPATCH11 GPATCH2L GPD1L GPHN GPHRB GPKOW GPR107 GPR171 GPR174 GPR180 GPRASP1 GPS1 GPX8 GRHL3 GRIPAP1 GRK4 GRN GRPEL1 GRSF1 GSDME GSPT1 GSTCD GSTO1 GTF2F1 GTF2H1 GTF2H3 GTPBP4 GTSE1 GUF1 GYG1 GZF1 H1-4 H1-5 H2AC11 H2AC20 H2BC12 H2BC14 H2BC7 H3C1 H3C6 H4C12 H4C2 HABP4 HARS2 HAUS8 HAVCR2 HCFC1R1 HCFC2 HDAC7 HDC HDGFL3 HDLBP HECA HELQ HERC4 HIBADH HIF1AN HIGD1B HINFP HINT3 HIRA HIVEP2 HIVEP3 HLA-DMA HLA-DRB1 HLA-DRB5 HLF HMGCL HMGXB3 HNRNPA3 HNRNPAB HOXB2 HPCAL1 HPF1 HPRT1 HSD17B12 HSD17B4 HSPA13 HSPBP1 HTATIP2 HTR2B HUS1 HYCC1 IARS2 ICAM2 IDH3G IFNAR1 IFRD2 IFT57 IFTAP IGBP1 IGHMBP2 IL15 IL17RA IL23A IL23R ILF3 IMPDH2 INO80C INPP5B INPP5F INSIG2 INSL3 INSR INTS14 INTS8 IP6K1 IPO5 IPO8 IPO9 IQCC IRAK1 IREB2 IRF2 ISCA2 ISY1 ITCH ITM2B ITPKC ITSN2 IVD JADE2 JAGN1 JMY JPT2 JRKL KANK2 KANSL1L KARS1 KATNIP KCNMB3 KDELR1 KDM2A KDM2B KDM4B KDM5C KDM6A KDM7A KDM8 KIAA0319L KIAA0586 KIAA0825 KIAA1671 KIF20B KIF5B KIZ KLF4 KLHDC1 KLHDC3 KLHL12 KLHL18 KLHL23 KLHL24 KLHL27 KLHL32 KLHL42 KLHL6 KLHL7 KLRC1 KLRC2 KLRC4 KLRC4-KLRK1 KLRD1 KLRG1 KMT5C KNSTRN KPNA3 KPNA4 KRT81 LAMTOR1 LAMTOR3 LAMTOR4 LANCL1 LAP3 LARP1B LBR LCTL LDB1 LEF1 LEMD2 LEO1 LEPROT LGALS3BP LGMN LIMK2 LIN37 LIPC LPCAT4 LPP LRBA LRIG2 LRP1 LRR1 LRRC7 LRRC8C LSM5 LSS LTAP1 LTBP3 LTBR LTN1 LYRM2 LYSMD3 LZTR1 MACIR MACROH2A2 MAD2L1 MAD2L2 MADD MAGEH1 MAN1B1 MAN2A1 MANEA MAP2K3 MAP2K6 MAP3K2 MAP3K21 MAP3K3 MAP3K5 MAP3K6 MAP3K7 MAP4K4 MAPK1 MAPK14 MAPK8 MAPKAPK2 MAPKAPK3 MAPKBP1 MAPRE1 MARCHF1 MARCHF3 MARCHF9 MARK2 MARS2 MAST2 MASTL MATCAP2 MATK MATR3 MAVS MBD4 MBIP MBTD1 MCEE MCF2 MCM4 MCMDC2 MCOLN2 MCPH1 MCTP1 MCUB MED1 MED11 MED19 MED20 MED26 MED4 MEF2B MEF2D MEGF9 MEI1 MEMO1 METTL4 METTL8 MEX3C MFF MFN2 MFNG MGME1 MICAL2 MICOS13 MICU1 MID1IP1 MIER3 MIGA1 MINK1 MITD1 MKNK2 MKRN2 MLYCD MMS22L MOB3A MOB3C MOB4 MOCS3 MPC1 MPC2 MPRIP MRC1 MRFAP1 MRNIP MRPL10 MRPL14 MRPL15 MRPL20 MRPL3 MRPL30 MRPL34 MRPL4 MRPL43 MRPL52 MRPS22 MRPS23 MRPS27 MRPS30 MRPS33 MRS2 MSH2 MSLN MT2A MTF2 MTFR1L MTHFD1L MTIF2 MTLN MTMR1 MTMR3 MTMR4 MTMR6 MTOR MTRF1L MTRR MTX2 MUTYH MVB12B MXD1 MXD3 MXI1 MYL5 MYO15A MYO1G MYO6 MYO9A MYOM3 MYSM1 MZF1 N4BP1 NAA38 NAA80 NAAA NACA NADK NADK2 NAP1L2 NAP1L5 NAPB NARS2 NAT1 NAT9 NAXE NBDY NBPF10 NBR1 NCAPD2 NCAPH2 NCEH1 NCKAP1L NCOA3 NCOA5 NCOR2 NCSTN NDC1 NDUFAF1 NDUFAF6 NDUFB10 NDUFB5 NDUFB6 NDUFB9 NDUFS6 NDUFV2 NEB NEDD1 NEDD4 NEMF NENF NEU3 NF1 NF2 NFAT5 NFE2L1 NFE2L3 NFKB2 NFRKB NFS1 NFU1 NHLRC3 NIPSNAP3A NIT2 NKIRAS1 NLRC3 NME7 NMRAL1 NOAZFP NOD1 NOD2 NOL10 NOL11 NONO NOPCHAP1 NPC2 NPEPL1 NPIPB6 NPIPB8 NR1D2 NR2C2AP NR3C1 NR4A3 NRIP1 NRP2 NSFL1C NSMCE1 NTAQ1 NTNG2 NUDT12 NUDT4 NUDT9 NUMB NUP133 NUP188 NUP214 NUTF2 NXF1 NXPE3 OAS1 OAZ2 OBSCN ODR4 OLA1 OPN3 OPTN OR10P1 ORM2 OSBP OSBPL7 OSBPL9 OSGEP OTUD5 OXA1L OXCT1 P2RY12 P2RY13 P3H2 P4HTM PABIR3 PABPC1L PABPN1 PAICS PALB2 PALD1 PALM2AKAP2 PALS2 PAM PANK2 PANK3 PAQR8 PARP3 PASK PAXIP1 PBX3 PBXIP1 PCCA PCDH18 PCED1B PCIF1 PCMT1 PCMTD1 PCYOX1L PDCD11 PDCD2 PDCL3 PDE2A PDE4DIP PDE6C PDE8A PDHB PDIA5 PDIK1L PDK4 PDLIM2 PDLIM5 PDPK1 PDPR PDS5A PDZD2 PECR PEX10 PEX12 PEX19 PEX39 PFKL PGBD1 PGM1 PGM2L1 PGRMC1 PGS1 PHACTR4 PHAX PHC2 PHF10 PHF14 PHKG1 PHLDB2 PHTF2 PI4K2B PIAS3 PIAS4 PIBF1 PID1 PIDD1 PIGA PIGB PIGS PIGU PIGV PIK3C3 PIK3CD PJA1 PJVK PKMYT1 PKP4 PLAAT3 PLAC8 PLAG1 PLCB2 PLCH2 PLCXD2 PLEK PLEKHA3 PLEKHB1 PLK2 PLK3 PLXNA3 PML PMM1 PNMA1 PNO1 PNPLA7 PNPLA8 PNPT1 POC1B POFUT3 POLD2 POLD3 POLE3 POLL POLR1F POLR2C POLR3A POLR3D POLR3E POM121C POP4 POT1 POU2F1 PP2D1 PPA1 PPARD PPCS PPIL1 PPIL2 PPIP5K2 PPM1B PPM1G PPP1R12B PPP1R3B PPP1R3E PPP2R5B PPP3CA PPP4R2 PQBP1 PRAG1 PREB PRIM2 PRKG2 PRKRIP1 PRMT3 PRMT7 PRMT9 PRPSAP1 PRSS3 PSEN2 PSMB2 PSMC1 PSMC5 PSMD14 PSMD2 PSMD9 PSMG2 PSRC1 PTAR1 PTGR3 PTOV1 PTP4A2 PTPMT1 PTPN11 PTPN13 PTRHD1 PUM2 PUS3 PWWP2A PXMP4 PYGB QRSL1 QSER1 R3HDM1 RAB11A RAB11B RAB22A RAB24 RAB27A RAB27B RAB28 RAB35 RAB3D RAB5A RAB5B RAB5C RAB6A RABGAP1L RABIF RAD1 RAD51 RAD51B RALA RANBP9 RAP1B RAP1GDS1 RAP2A RAP2C RAPGEF2 RAPGEF6 RASGRP1 RASGRP3 RASSF2 RB1CC1 RBBP5 RBBP8 RBCK1 RBM12 RBM14 RBM33 RBM38 RBM7 RBSN RCBTB2 RCC1 RCL1 RCOR1 RDH10 RECK REEP6 RELL1 REXO2 RFFL RFK RFPL2 RFX2 RFX3 RFX4 RFX7 RHBDD3 RILPL2 RIOK2 RIOX2 RIPK2 RLIG1 RLN1 RMDN1 RMDN3 RMND1 RNASEK RNF121 RNF139 RNF144A RNF34 RNF38 RNF6 RNF7 RNFT1 ROBO3 RPAP3 RPF1 RPF2 RPGRIP1L RPL26L1 RPS6KB1 RPS6KC1 RPUSD3 RRAGB RRP8 RSKR RSPRY1 RSRC1 RSU1 RTN3 RTN4 RTRAF RUSC1 RUSF1 RUVBL1 RWDD2A RYK S1PR2 SAAL1 SAE1 SAP130 SARNP SCART1 SCIN SCMH1 SCML4 SCO1 SCOC SDAD1 SDC2 SDE2 SDF2 SDF2L1 SDHB SDHC SDR42E1 SEC14L2 SEC22B SEC24C SEC24D SEC61A1 SECISBP2L SELENOH SELENOI SELENOM SELENOO SEMA4A SEPHS1 SERPINB1 SERPINE1 SERTAD1 SERTAD3 SETD1B SETD3 SETD4 SETD7 SF3A1 SF3B4 SFXN3 SGCE SGF29 SGTB SH2B3 SH2D1A SH3GLB2 SH3PXD2A SHISA2 SHISA5 SHLD1 SHPRH SIGLEC8 SIK2 SIK3 SIN3B SINHCAF SIRT1 SIRT3 SIRT5 SIRT6 SIVA1 SKP2 SLAIN1 SLAMF1 SLC10A7 SLC11A2 SLC12A4 SLC16A13 SLC16A6 SLC17A5 SLC17A9 SLC25A12 SLC25A13 SLC25A19 SLC25A28 SLC25A38 SLC25A39 SLC25A4 SLC25A44 SLC25A51 SLC25A53 SLC26A11 SLC26A2 SLC26A6 SLC2A1 SLC30A9 SLC35A2 SLC35F5 SLC37A3 SLC38A10 SLC39A5 SLC39A6 SLC39A9 SLC3A1 SLC41A2 SLC44A1 SLC4A10 SLC4A11 SLC66A2 SLC67A2 SLC7A6OS SLFN11 SLMAP SLTM SLX4IP SMAD2 SMARCA2 SMARCD1 SMARCE1 SMC4 SMIM10 SMIM29 SMIM3 SMIM5 SMIM8 SMTN SMYD2 SMYD3 SNAP29 SNAPC1 SNAPC5 SND1 SNRNP35 SNTB1 SNUPN SNX4 SOAT2 SOCS2 SOCS5 SORBS2 SOWAHD SP1 SP2 SP4 SPAG7 SPATA13 SPATA33 SPATA6L SPEN SPINK4 SPINT2 SPPL3 SPRYD4 SPTSSA SRBD1 SREBF1 SREK1 SRPK1 SRRD SRSF2 SRSF8 SS18L1 SSC4D SSR2 SSR3 ST8SIA4 STARD3 STAT5A STAT5B STAU1 STK25 STK26 STK38L STK39 STPG1 STRADA STT3A STX12 STX4 STXBP2 STXBP5 SUCLG1 SUDS3 SUMF1 SUMO4 SUN1 SUPV3L1 SUSD6 SUZ12 SV2C SVIL SWI5 SWSAP1 SYCP2 SYNGR2 SYNPO2 SYPL1 TAB2 TAF10 TAF12 TAF1C TAF2 TAF8 TAF9B TANC2 TAP2 TARBP1 TARS1 TARS2 TATDN1 TBC1D14 TBC1D32 TBC1D3L TBC1D8B TBX19 TBXAS1 TCAIM TCEANC TCF3 TCTA TDP1 TDP2 TELO2 TERF2 TES TFB1M TFIP11 TGDS TGFBR1 TGFBRAP1 TGIF1 TGS1 THADA THAP1 THAP6 THEMIS2 THOC3 THUMPD3 TIAL1 TIFA TIGD3 TIGIT TIMM21 TIMM23 TIMM44 TIMM8B TIMMDC1 TIPE1 TIPRL TKT TM2D2 TM9SF4 TMC6 TMCO6 TMED10 TMED2 TMEM106B TMEM106C TMEM116 TMEM128 TMEM131L TMEM138 TMEM140 TMEM161B TMEM167B TMEM170B TMEM175 TMEM187 TMEM205 TMEM208 TMEM219 TMEM225B TMEM243 TMEM254 TMEM267 TMEM39A TMEM39B TMEM80 TMEM9B TMOD2 TMPPE TMTC2 TMTC3 TMX1 TMX4 TNFAIP1 TNFAIP3 TNFRSF10B TNFRSF11B TNFRSF1A TNFRSF1B TNKS2 TNPO1 TNRC18 TNRC6A TOM1 TOPBP1 TOR1A TOR1B TOR3A TOX TP53BP2 TP53INP1 TPCN1 TPM2 TRAF1 TRAFD1 TRAP1 TRAPPC9 TRIB1 TRIM21 TRIM25 TRIM33 TRIM4 TRIM59 TRIP4 TRMT1L TRMT2B TRMT6 TRMT61B TRNT1 TRPC4AP TRPT1 TRUB2 TSACC TSC22D1 TSEN2 TSLIG2 TSLIG3A TSPOAP1 TSSC4 TTC28 TTC32 TTC33 TTC38 TUBB6 TUBD1 TUBG1 TUSC2 TVP23B TXN2 TXNL1 TXNRD1 TXNRD2 TYROBP UBA2 UBA5 UBA7 UBAC2 UBALD2 UBASH3B UBE2D1 UBE2D2 UBE2Q2 UBE2Z UBE4B UBLCP1 UBN1 UBXN2B UBXN6 UCHL3 UCKL1 UGCG UGGT1 UHMK1 UIMC1 ULK3 UNC119B UNC45A UNG UPF3A UQCC1 UQCC2 UQCC4 UROD USF1 USF2 USF3 USP20 USP37 USP40 USP42 UTP15 UTP6 VAMP1 VAMP5 VANGL1 VAPB VBP1 VCPKMT VILL VIRMA VKORC1L1 VMA22 VNN2 VPS26C VPS33A VPS33B VPS36 VPS37A VPS4A VPS54 VRK1 VTI1B WASL WDFY1 WDR1 WDR13 WDR33 WDR36 WDR37 WDR41 WDR53 WDR59 WDR6 WDR64 WDR82 WHAMM WHRN WIPF2 WIPI2 WIZ WRAP73 WWC2 WWC3 WWP1 XBP1 XPR1 XRCC4 XTBD1 YARS1 YBEY YEATS4 YIPF2 YIPF4 YKT6 YLPM1 YTHDF2 YTHDF3 ZBED2 ZBTB11 ZBTB14 ZBTB16 ZBTB17 ZBTB44 ZBTB45 ZBTB48 ZBTB7A ZC3HC1 ZCCHC10 ZCCHC17 ZCCHC18 ZCCHC4 ZCCHC9 ZCRB1 ZCWPW1 ZDHHC3 ZDHHC4 ZDHHC5 ZEB1 ZFP1 ZFP14 ZFP90 ZFY ZFYVE1 ZFYVE21 ZFYVE27 ZHX2 ZKSCAN2 ZMAT1 ZMAT5 ZMYM3 ZMYM4 ZMYND10 ZMYND8 ZNF133 ZNF14 ZNF143 ZNF146 ZNF154 ZNF181 ZNF182 ZNF184 ZNF189 ZNF256 ZNF26 ZNF260 ZNF274 ZNF281 ZNF319 ZNF32 ZNF322 ZNF324B ZNF33B ZNF34 ZNF345 ZNF354C ZNF407 ZNF410 ZNF417 ZNF432 ZNF433 ZNF439 ZNF440 ZNF468 ZNF487 ZNF511 ZNF513 ZNF518A ZNF518B ZNF529 ZNF548 ZNF557 ZNF563 ZNF574 ZNF585A ZNF585B ZNF587B ZNF598 ZNF609 ZNF620 ZNF622 ZNF655 ZNF658 ZNF66 ZNF664 ZNF678 ZNF680 ZNF683 ZNF692 ZNF701 ZNF714 ZNF736 ZNF737 ZNF75D ZNF770 ZNF776 ZNF792 ZNF805 ZNF852 ZNF875 ZNRD2 ZPR1 ZRANB1 ZSCAN10 ZSCAN16 ZSCAN25 ZSCAN29 ZSWIM6
Column: mmc2.xlsx-GM_CD4_TRM_vs_CD8_TRM-hgnc_symbol

Genes (1545): AAGAB ABCB7 ABCC2 ABCG8 ABHD15 ABITRAM ABRAXAS2 ABT1 ACAA2 ACACB ACAD8 ACAT1 ACBD6 ACD ACER1 ACER2 ACLY ACOT9 ACTR6 ACTRT3 ACVR1C ADAM17 ADAM22 ADAP2 ADAT1 ADD1 ADGRG7 ADH6 ADIPOR1 ADM5 ADRM1 ADSS2 AEN AFF1 AFG1L AFG3L2 AGFG1 AGL AHCYL1 AIDA AIRIM AKAP11 AKAP17A AKTIP ALDH3A2 ALDH6A1 ALDH9A1 ALG11 ALG12 ALKBH4 AMPH ANGPTL4 ANKRD17 ANKRD24 ANKRD27 ANKRD6 ANKS3 ANP32B AP3S1 AP4E1 AP5B1 APBA3 APEH APH1A APLP2 APOL1 APOL6 AQR ARF3 ARF4 ARFGAP1 ARFIP2 ARFRP1 ARHGAP44 ARHGDIA ARHGEF19 ARHGEF2 ARHGEF7 ARID5A ARK2N ARMC7 ARMCX1 ARMCX3 ARNT ARRDC4 ARSA ARSK ASAH1 ASB1 ASCC2 ASL ASPH ASXL1 ASXL2 ATAD1 ATAD2 ATAD2B ATG2B ATG4C ATN1 ATP10A ATP1A2 ATP1B2 ATP5PB ATP6AP1 ATP6V0B ATP6V0E2 ATP6V1E1 ATP6V1E2 ATP6V1H ATPAF2 ATR ATXN3 AUH B3GAT2 B4GALT3 B4GALT5 BABAM1 BAD BAG1 BAG3 BAHD1 BAP1 BARD1 BAZ2A BBLN BBS4 BCL2L12 BCL7B BCR BET1L BEX2 BEX4 BICDL1 BLMH BLTP1 BLTP3B BMP8A BNIP2 BNIP3 BORCS8 BRAF BRDT BRMS1 BSDC1 BUB1 BUD23 BZW2 C10orf88 C11orf24 C11orf71 C15orf40 C18orf21 C19orf18 C19orf25 C1GALT1 C1orf162 C1orf52 C22orf15 C2orf42 C2orf92 C3orf49 C3orf62 C5orf15 C9orf85 CA13 CACNB1 CACUL1 CALCOCO1 CALHM2 CALM3 CALU CAPN8 CAPNS1 CAPRIN2 CAPS CAPZA2 CARD19 CARHSP1 CARNMT1 CASP7 CASS4 CAT CBFB CCDC112 CCDC124 CCDC14 CCDC22 CCDC30 CCDC47 CCDC69 CCDC85B CCDC86 CCDC91 CCNC CCNQ CCNT1 CCR5 CCS CCSAP CCT5 CCT6B CD151 CD180 CD247 CD300A CD47 CD5 CD59 CDC37L1 CDC40 CDC42EP3 CDC7 CDHR3 CDIN1 CDK19 CDK5R1 CDK7 CDNF CDS1 CEACAM19 CEBPD CELF1 CENPE CEP120 CEP126 CEP152 CEP192 CEP290 CEP70 CEP89 CFAP20 CFAP210 CFAP36 CFAP53 CGAS CGGBP1 CHCHD1 CHCHD3 CHCHD4 CHCHD5 CHD6 CHIC1 CHIC2 CHLSN CHMP1B CHUK CIC CLCN2 CLCN7 CLDN15 CLIP4 CLK3 CLOCK CLTC CMSS1 CMTM3 CNOT1 CNOT4 CNPY4 CNTF COA3 COA8 COG2 COG7 COL5A1 COL6A2 COPB2 COPS3 COPS7B COQ5 COQ6 CORO1C COX7A2L COXFA4L3 CPSF6 CRAT CRIM1 CRTAM CRYGN CSGALNACT2 CSK CSKMT CSNK1A1 CSNK1D CSNK1G2 CSNK2A1 CSNK2A3 CSPP1 CSTF1 CTPS1 CTSA CTSB CTSD CTU2 CUL2 CUL4B CWF19L1 CXXC1 CXorf38 CXorf58 CYB561D2 CYB5A CYB5B CYB5R1 CYB5R3 CYBC1 CYP2E1 CYREN CYTH2 DAP3 DAPP1 DCAF10 DCAF16 DCAF7 DCLRE1B DCLRE1C DCTN4 DCUN1D1 DCUN1D4 DCUN1D5 DDB1 DDX10 DDX20 DDX28 DDX52 DDX59 DEAF1 DEDD2 DEF8 DEGS1 DEMA1 DENND1C DENND2C DENND6A DESI2 DFFB DHCR7 DHDH DHODH DHPS DHRS7B DHX30 DIAPH1 DICER1 DIDO1 DMAC1 DMXL1 DNAI2 DNAJB11 DNAJB2 DNAJC13 DNAJC16 DNAJC21 DNAJC4 DNASE2 DNM1L DNPEP DNTTIP1 DOC2A DOCK9 DPH1 DPH3 DPH5 DPH7 DPP4 DPP9 DR1 DSC2 DTX3L DUSP2 DVL3 DYM DYRK2 DZIP1 E2F6 EBLN2 ECI2 EDEM3 EEIG1 EFCAB10 EFL1 EHD1 EHD3 EIF2B1 EIF2B4 EIF2S1 EIF3B EIF4H EIF6 ELAVL1 ELF4 ELMOD3 ELOA ELP4 EMC7 EMSY ENKUR ENOSF1 ENTPD6 EP400 EPRS1 ERAP1 ERC1 ERCC3 ERCC8 ERGIC3 ERI3 ERMP1 ESS2 ESYT2 ETAA1 ETFBKMT ETFDH EVI2B EXD2 EXOC2 EXOC3 EXOC4 EXOSC2 EXTL2 EZR FABP1 FAF1 FAM114A2 FAM151B FAM168B FAM171A1 FAM177B FAM20A FAM221A FAM228B FAM241B FAM24B FAM32A FAM50B FANCG FANCM FAS FASTKD4 FBXL8 FBXO11 FBXO3 FBXO31 FBXO5 FBXW7 FCHO1 FDX1 FEN1 FER FGFR1 FIP1L1 FIZ1 FKBP1A FLG FLI1 FLT1 FLVCR1 FMR1 FNDC3A FOSL1 FOSL2 FOXK2 FOXN3 FOXO1 FUNDC2 FXN FYTTD1 G0S2 G3BP1 G6PD GABPB2 GAK GALNT2 GALNT4 GALNT6 GALNT7 GANC GAS2 GATAD2A GATC GATD1 GCFC2 GCNA GDAP2 GFI1 GFM1 GGCX GIMAP1 GIMAP2 GIMAP5 GIMAP6 GIN1 GIT1 GLA GM2A GMEB1 GML GNAO1 GNB1 GNG7 GNL3 GNPDA2 GOLGA1 GOLGA3 GOLGA5 GOLGA7 GOLGB1 GOLPH3L GORASP2 GOT1 GPAM GPAT3 GPD1L GPR107 GPR132 GPR174 GPR180 GPRASP1 GPS1 GPX8 GRAMD4 GRHL3 GRN GRPEL1 GRSF1 GSAP GSDME GSE1 GSTO1 GTF2F1 GTF3C5 GTPBP10 GTPBP2 GTPBP4 GTSE1 GUF1 GZF1 H1-4 H2AC11 H2AC20 H2AC8 H2BC14 H3C6 H4C12 HABP4 HAGH HARS2 HAUS3 HAUS8 HAVCR2 HCCS HCFC1R1 HCFC2 HDAC7 HDGF HDLBP HECA HELQ HERC4 HGS HIBADH HIF1A HIF1AN HILPDA HINFP HINT3 HIRA HIVEP1 HIVEP3 HLA-DMA HLA-DRB1 HLA-DRB5 HLF HMGXB3 HNRNPA3 HOXB2 HOXB3 HPF1 HPGD HPRT1 HSD17B4 HSF2 HSPA13 HTATIP2 HTR2B HUS1 HYCC2 IARS2 IDH3G IFI35 IFIT1 IFNAR1 IFTAP IGBP1 IGHMBP2 IL6R ILF3 ILKAP IMPDH1 IMPDH2 INPP5F INSIG1 INSIG2 INTS8 IP6K1 IPO8 IPO9 IPPK IRAK1 IRAK2 IREB2 IRF2 ITGB3BP ITM2B ITPKC ITPRIP ITSN2 IVD JAGN1 JMY JPT2 JRKL KANK2 KANSL1L KANSL3 KATNB1 KCNMB3 KCTD5 KDELR2 KDM2A KDM3A KDM6A KDM7A KDM8 KIAA0319L KIAA0513 KIAA2013 KIF20B KIF3B KIF5B KIZ KLF3 KLHDC1 KLHL12 KLHL18 KLHL24 KLHL27 KLHL32 KLHL42 KLRG1 KNSTRN KPNA4 KRI1 KRT81 LAMTOR1 LAMTOR3 LAP3 LARP1B LAS1L LAT LBR LDAF1 LDB1 LDLRAP1 LEMD2 LEO1 LEPROT LGALS3BP LGALS9 LIMK2 LIN37 LIPC LLPH LMF1 LOC728392 LOC730098 LPIN2 LPP LRBA LRP1 LRRC8C LSM4 LSM5 LSS LTAP1 LTBP3 LTN1 LYRM2 MADD MAGED1 MAGEH1 MAN1B1 MAN2A1 MAP2K3 MAP2K6 MAP3K2 MAP3K21 MAP3K5 MAP3K6 MAP3K7 MAP4K4 MAPK8 MAPKAPK2 MAPKBP1 MAPRE1 MARCHF7 MARCHF9 MARK2 MARS2 MATCAP2 MATR3 MAVS MBD4 MBTD1 MBTPS1 MCEE MCF2 MCOLN2 MCOLN3 MCPH1 MCRS1 MCUB MEAK7 MED1 MED11 MED26 MEF2D MEGF9 MEI1 MEMO1 METTL25 METTL3 METTL8 MFF MGME1 MICOS13 MICU1 MIER3 MIGA1 MIMS1 MINK1 MITD1 MKNK2 MKRN2 MLF1 MMACHC MOB3A MOB3C MOB4 MOCS3 MPC1 MPC2 MPHOSPH9 MPRIP MPST MRC1 MRFAP1 MRNIP MRPL10 MRPL14 MRPL15 MRPL20 MRPL3 MRPL30 MRPL34 MRPL4 MRPS23 MRPS24 MRPS27 MRPS30 MRPS33 MSH2 MSLN MT2A MTF2 MTFR1L MTHFD1L MTIF2 MTLN MTMR1 MTMR3 MTMR6 MTNAP1 MTOR MTRF1L MXD1 MXD3 MXI1 MYADM MYL5 MYO15A MYO1G MYO9A MYOM3 MYSM1 N4BP1 NAA38 NAA50 NAA80 NAAA NADK2 NAPB NARS2 NAT1 NAT9 NAXE NBDY NBPF10 NBR1 NCAPH2 NCEH1 NCOA3 NCOR2 NCSTN NDC1 NDRG3 NDUFAF1 NDUFB10 NDUFB5 NDUFB6 NDUFB9 NDUFS6 NDUFV2 NEB NEDD1 NEDD4 NELFA NEMF NENF NEU3 NF1 NFAT5 NFE2L1 NFIC NFKB2 NFRKB NFU1 NINJ1 NINL NIPSNAP2 NIPSNAP3A NIT2 NLRC3 NME7 NOAZFP NOL10 NOL11 NONO NOP14 NPAT NPC1 NPIPB6 NPIPB8 NR1D2 NR2C2AP NR4A2 NSFL1C NTAQ1 NUBP1 NUCB1 NUDT12 NUDT9 NUMB NUTF2 NVL NXF1 OAZ2 OBSCN OCEL1 OGDH OGFOD3 OLA1 OPN3 OSBPL11 OSBPL3 OSBPL9 OSGEP OSGEPL1 OTUD5 OTULINL OXA1L OXCT1 OXSR1 P2RY12 P2RY14 P3H2 P4HTM PABIR3 PABPN1 PAFAH1B1 PAICS PALD1 PAM PANK1 PANK3 PASK PAXIP1 PCBD2 PCCB PCDH18 PCED1B PCIF1 PCMT1 PCMTD1 PCNX3 PCYOX1L PDCD11 PDCD5 PDE4DIP PDE6C PDHB PDIA5 PDIK1L PDK4 PDLIM2 PDPK1 PDS5A PDS5B PDZD2 PECR PEX16 PEX26 PEX39 PFDN4 PGBD1 PGM1 PGS1 PHACTR4 PHAF1 PHAX PHF10 PHF14 PHKA2 PHTF2 PI4K2B PIAS3 PIAS4 PIBF1 PID1 PIGA PIGB PIGO PIGV PIK3C3 PIK3CB PIK3CD PIK3CG PIKFYVE PKMYT1 PKP4 PLAAT3 PLAC8 PLCB2 PLCD1 PLCE1 PLCH2 PLCXD2 PLEKHA3 PLEKHB1 PLK3 PLXNA3 PML PNMA1 PNPLA2 PNPLA7 PNPLA8 PNPT1 POFUT3 POLE3 POLL POLR1B POLR1E POLR1F POLR3A POLR3E POP4 POR POU2F1 PP2D1 PPA1 PPARD PPCS PPIP5K2 PPM1B PPM1G PPP1R12B PPP1R3B PPP1R9B PPP2R2D PPP2R5B PPP3CA PPP4R2 PQBP1 PRAG1 PREB PRELID2 PRKG2 PRKRIP1 PRMT7 PROCA1 PROSER3 PRPF19 PRPSAP1 PRSS3 PSEN2 PSMB2 PSMC1 PSMC5 PSMD14 PSMD2 PSMG2 PSRC1 PTGR3 PTP4A2 PTPMT1 PTPN1 PTPN11 PTRHD1 PWWP2A PXMP4 QRSL1 QSER1 R3HDM1 RAB11A RAB14 RAB22A RAB24 RAB27A RAB27B RAB28 RAB5A RAB5B RAB6A RABIF RABL3 RAD1 RALA RALB RANBP9 RAP1B RAP1GDS1 RAPGEF2 RASGRP1 RASL11B RASSF2 RB1CC1 RBBP5 RBBP8 RBCK1 RBL1 RBM12 RBM14 RBM33 RBM7 RBM8A RBSN RCL1 RCOR1 RDH10 RECK REEP4 REEP6 REL REXO2 RFC5 RFFL RFTN1 RFX3 RHBDD3 RHOF RIDA RIOK2 RIOX2 RIPK2 RLIG1 RMDN1 RMDN3 RNASEK RNF139 RNF214 RNF34 RNF6 RNF7 RNFT1 ROBO3 RPAP3 RPEL1 RPF1 RPF2 RPL26L1 RPS6KB1 RPUSD3 RRAGB RRP8 RSPH3 RSRC1 RSU1 RTN3 RTN4 RTRAF RUSC1 RYK S100A13 S1PR2 SAXO6 SCMH1 SCO1 SCOC SDAD1 SDC2 SDF2 SDHB SDHC SDR42E1 SEC24D SEC61A1 SELENOM SELENOO SENP7 SERPINB1 SERPINE1 SERPINH1 SESN3 SETD1B SETD4 SETD7 SF3A1 SF3B4 SFR1 SGCE SGSH SGTB SH2D1A SH3KBP1 SH3PXD2A SHC1 SHISA5 SHLD1 SHPRH SIGLEC8 SIN3B SINHCAF SIRT3 SIVA1 SLAMF1 SLC10A7 SLC11A1 SLC12A4 SLC15A4 SLC16A6 SLC17A5 SLC17A9 SLC22A5 SLC25A13 SLC25A16 SLC25A28 SLC25A38 SLC25A44 SLC25A51 SLC25A53 SLC26A11 SLC26A2 SLC27A5 SLC2A1 SLC2A13 SLC30A9 SLC31A2 SLC35E4 SLC35F2 SLC35F5 SLC35G1 SLC37A3 SLC38A10 SLC39A5 SLC39A9 SLC40A1 SLC41A2 SLC44A1 SLC4A11 SLC66A2 SLC75A1 SLC7A6OS SLFN11 SLK SLMAP SLTM SLX4IP SMAD2 SMARCD1 SMC4 SMIM10 SMIM3 SMIM5 SMIM8 SMPD3 SMTN SMURF1 SMYD3 SNAPC1 SNAPC2 SND1 SNRNP35 SNX4 SOCS5 SORBS2 SP1 SP2 SP4 SPATA13 SPATA6L SPATS2 SPATS2L SPEN SPINK4 SPINT2 SPPL3 SPRYD4 SPTSSA SPTY2D1 SRBD1 SREK1 SRPK1 SRRD SRSF2 SRSF8 SSC4D SSR2 SSR3 ST8SIA4 STAM STARD3 STAT5A STAT5B STAU1 STK25 STK26 STK38L STPG1 STT3A STX12 STX4 STXBP2 STXBP4 SUCLG1 SUDS3 SUMO4 SUN1 SUPV3L1 SUZ12 SV2C SWI5 SYNGR3 SYNPO2 SYPL1 TAF10 TAF12 TAF2 TAF6L TAF8 TAF9B TAGLN TALDO1 TANC2 TAP2 TARBP1 TARS2 TATDN1 TBC1D14 TBC1D4 TBXAS1 TCF3 TCTA TDP2 TENT5C TERF2 TES TESPA1 TFB1M TFIP11 TGDS TGFBRAP1 TGIF1 TGS1 THADA THAP1 THAP6 THBD THEMIS2 THUMPD3 TIAL1 TIGD3 TIGIT TIMM17B TIMM23 TIMM44 TIMM8B TKFC TLK2 TM2D2 TMC6 TMCC1 TMED10 TMED2 TMEM106B TMEM106C TMEM116 TMEM127 TMEM131L TMEM138 TMEM140 TMEM14A TMEM167B TMEM187 TMEM205 TMEM208 TMEM219 TMEM225B TMEM243 TMEM263 TMEM267 TMEM39A TMEM62 TMEM80 TMEM91 TMEM94 TMEM9B TMOD2 TMPRSS3 TMTC3 TMTC4 TMX1 TMX4 TNFAIP1 TNFRSF11B TNFRSF1A TNFRSF1B TNPO1 TNPO2 TNPO3 TOMM22 TOR3A TOX TP53BP2 TRADD TRAF1 TRAFD1 TRAP1 TRAPPC6B TRAPPC9 TRDMT1 TRIM16 TRIM21 TRIM25 TRIM33 TRIM4 TRIM59 TRIM62 TRIP4 TRMT1L TRMT2B TRMT61B TRNT1 TRPC4AP TSACC TSC22D1 TSEN2 TSLIG2 TSPAN4 TSPOAP1 TSSC4 TTBK2 TTC32 TTC38 TUBB2A TUBB6 TUBD1 TUSC2 TUT1 TVP23B TXN2 TXNRD1 UBA2 UBA5 UBALD2 UBE2D1 UBE2D2 UBE2D3 UBE2E3 UBE2H UBE2Q2 UBE2Z UBN1 UBP1 UBXN2B UBXN6 UGCG UGGT1 UHMK1 UHRF1 ULBP1 ULK3 ULK4 UNC119B UNC45A UPF3A UQCC1 UQCC2 URB1 UROD USB1 USF3 USP19 USP20 USP28 USP42 UST UTP4 UTP6 VAMP1 VAMP5 VAPB VBP1 VCP VCPKMT VHL VIRMA VKORC1L1 VMA22 VPS26C VPS33A VPS36 VPS4A VRK1 WASL WDR1 WDR33 WDR36 WDR41 WDR6 WDR64 WHAMM WHRN WIPI2 WNT10B WWC2 WWC3 WWP1 XPR1 XTBD1 YARS1 YEATS4 YIPF4 YKT6 YLPM1 YTHDF2 YTHDF3 YY1AP1 ZBTB16 ZBTB2 ZBTB41 ZBTB44 ZBTB45 ZBTB48 ZBTB7A ZC3HC1 ZCCHC10 ZCCHC17 ZCCHC18 ZCCHC9 ZCRB1 ZCWPW1 ZDHHC12 ZDHHC5 ZFP1 ZFP14 ZFP90 ZFY ZGRF1 ZKSCAN2 ZKSCAN4 ZMAT1 ZMYM1 ZMYM3 ZMYM4 ZNF10 ZNF121 ZNF138 ZNF146 ZNF165 ZNF181 ZNF189 ZNF26 ZNF260 ZNF274 ZNF281 ZNF283 ZNF32 ZNF322 ZNF33B ZNF354C ZNF382 ZNF408 ZNF410 ZNF417 ZNF432 ZNF433 ZNF439 ZNF440 ZNF518A ZNF529 ZNF548 ZNF563 ZNF580 ZNF583 ZNF585A ZNF585B ZNF598 ZNF620 ZNF622 ZNF646 ZNF655 ZNF658 ZNF66 ZNF664 ZNF678 ZNF680 ZNF692 ZNF701 ZNF714 ZNF736 ZNF75D ZNF776 ZNF789 ZNF790 ZNF792 ZNF841 ZNF852 ZNF875 ZNRF2 ZRANB1 ZSCAN10 ZSCAN16 ZSCAN29 ZSWIM6
Column: mmc2.xlsx-WM_CD4_TRM_vs_GM_CD4_TRM-original; mmc2.xlsx-WM_CD4_TRM_vs_GM_CD4_TRM-ensembl_gene_id

Paper: PMC9804143 (part 4 of 7)
